Gene lists read by software from the paper's tables and supplementary files (Rummagene). Names were converted to human gene symbols, whatever the organism studied; row order is not kept.

Genes (8): CCL17, CCL2, CCL20, CXCL5, IL10, IL17F, IL22, IL6
Column: mmc12.xlsx-11_Outcome_models-Unnamed_8
Caption: Table S11: Forwards stepwise logistic regression miRNA/CC/disease outcome models, related to Figure 7

Genes (5): CSF2, IL17A, IL4, IL5, TNF
Column: mmc10.xlsx-9_Cell_death_miRNA_cor_CCs-Unnamed_7
Caption: Table S9: Strongest cytokine and chemokine correlations for Cell Death-associated miRNAs, related to Figure 4

Genes (17): CCL17, CCL20, CCL3, CCL5, CXCL1, CXCL10, CXCL9, IL10, IL17A, IL17F, IL2, IL22, IL4, IL5, IL6, IL9, TNF
Column: mmc9.xlsx-8_CC_cor_miRNAs-Table_S8_related_to_Figure_4_Strongest_miRNA_correlations_for_severity_associated_cytokines_and_chemokines
Caption: Table S8: Strongest miRNA correlations for severity associated cytokines and chemokines, related to Figure 4

Genes (24): CCL11, CCL17, CCL2, CCL20, CCL3, CCL4, CCL5, CSF2, CXCL1, CXCL10, CXCL11, CXCL5, CXCL8, CXCL9, IL10, IL17A, IL17F, IL2, IL22, IL4, IL5, IL6, IL9, TNF
Column: mmc8.xlsx-7_CC_profiling_stats-Unnamed_1; mmc8.xlsx-7_CC_profiling_stats-Unnamed_8
Caption: Table S7: Cytokine and chemokine profiling of COVID-19 patients. Related to Figure 3

Paper: PMC8686203
